Paper: PMC9889155
Gene lists read by software from the paper's tables and supplementary files (Rummagene). Names were converted to human gene symbols, whatever the organism studied; row order is not kept.

Column: 8258354.f1.docx-1-Gene
Caption: Table S1: composition and calculated nutrient levels of basal diet. Table S2: sequences of primers for qRT-PCR  Click here for additional data file
Genes (20): ACSL4 ATP5F1A ATP5F1B FTH1 FTL GCLC GCLM GPX4 NRF1 OCLN PRDX1 PRDX3 SLC11A2 SLC7A11 SOD1 SOD2 TF TFAM TFRC TJP1
